Paper: PMC12574564
Gene lists read by software from the paper's tables and supplementary files (Rummagene). Names were converted to human gene symbols, whatever the organism studied; row order is not kept.

Column: KVIR_16_2580080.nxml-Table_1-Abbreviation_form_of_3Cpro-cleaved_protein
Genes (18): DCP1A, DDX21, DHX30, HDAC4, IRF9, KPNA1, MAVS, NUCLEOLIN, OPTN, PABPC1, PRDX6, RIGI, SQSTM1, STAT1, STAT2, TANK, TICAM1, TRIM32
